Paper: PMC7824480 (part 2 of 3)
Source: Rummagene, which extracts columns of genes from supplementary tables. Genes are given as human symbols even where the study used another organism, and not in the table's order.

Column: cells-10-00025-s001.xlsx-p53_inter-Name
Caption: Click here for additional data file
Genes (1176): NFYB, SEC63, SP1, HBB, KAT8, PDGFRA, NSD2, KLRF1, BAG1, CEP128, TPT1, LAP3, NF2, EIF3L, PHF1, TUBA1A, IGF1R, KDM4D, EXOSC7, PABPC1, CRBN, BIRC3, AIFM2, GSK3B, FBXO11, HNRNPM, NCOR1, ARL3, YWHAZ, PTEN, CHD8, CHD3, VASP, ZNF668, BABAM2, PPP1CC, WDR77, GABRG3, PHC3, ABL1, RPA2, ITPKC, TRMT11, SEC24D, OFD1, CRK, MYC, ZNF302, MYBBP1A, POLR1D, ESR1, CDK9, RPL7A, UMPS, HNF4A, BCL2L2, RORC, CLTB, CDKN2C, ANTKMT, FOXB1, CAPN1, PTCD3, PER2, KLF9, RAP1B, BICD1, ATRX, SLC9A9, RPL26L1, MKRN1, FOXS1, PCCB, PELI1, USP3, WWOX, UBE2K, HEXIM1, ANXA1, RPL30, BAG2, SNX12, RFC1, SSB, KDR, ZIC3, RPL31, HMGA1, TSG101, ZNF148, HYAL4, RPL23A, FOXP1, EPG5, NUMB, RPL37A, DECR1, TIMM50, ASPM, POLDIP2, HNRNPU, MED1, HSPA2, TAF9, CLK3, SCYL2, CCNG1, DNMT1, HECTD1, TCEAL1, TERT, STARD10, TOP1, KAT5, RPL10A, ETS1, SRSF1, PLEKHA4, RPRD1A, FAM111A, GFM2, PHKB, ZC3H7A, CDKN2B, COPS5, PRMT1, CCT3, SAFB2, STAMBP, MAPK10, POLI, MVP, ESS2, RPL13, GTF2I, NR0B2, DAPK3, AATF, BBC3, RBM39, H2AC4, BRD7, SENP3, PACRG, GUCY1A1, HIPK2, GTPBP4, KMT2A, AURKA, SMARCB1, NUP155, GTF2H4, EIF3E, LDB3, PLCG2, SP3, GYS2, ZNF619, EGR1, MUC2, KAT6A, PRKCD, SOCS1, RPS14, CUL4B, VRK1, MAP9, MRPL41, TAF10, IL1A, BRINP1, STX5, ACTL6A, MSI2, FOXC1, TK1, RBPJ, LAMTOR5, PIAS2, PHB1, MED22, CEBPZ, RNF125, GPS1, COPS2, SMN1, PRPF8, S100A6, BRF1, CFTR, HEY1, PRKDC, RUNX3, SMURF1, WT1, DDB1, KDM1A, IDH3B, STAM2, TTLL5, HECW2, ABR, SRSF6, THRB, PTTG1, C10orf90, DAB2IP, RPL12, CTBP1, EXOSC4, AP2B1, SETD7, THAP8, TRIM27, COP1, UBB, MEN1, ACKR3, BRD8, NTHL1, BCL2L1, HSPA1L, DZIP1, RPS3, GTF3C4, PPP3CA, RNF43, PTK2, TRAIP, CDKN2A, ZCCHC10, ZBTB49, RPL3, PPP3R1, ZBTB16, CENPA, ABCE1, IGF2BP1, RCN2, OTUD5, CHMP4B, PHKG2, AIMP2, H2BC3, STAT6, MECOM, FAU, PCMT1, EEF2, AR, USH2A, MAGEB18, HPCA, SEC31A, EAF2, TPM3, SUMO1, FUBP1, RING1, APOH, HSP90B1, MAP2K3, WDR48, SMG7, MTA2, TP53, MSH6, RCC1, CAPG, DPP6, LIMA1, PTTG1IP, PAK4, CCT6A, SULT1E1, PPP1CA, ZNF763, CASP8, BMP1, CBLC, AAGAB, SIRT7, TPM1, DHFR, EIF2AK2, SNW1, NR1I2, SYK, ACACA, TRAPPC11, HADHB, IRX1, PML, LRPAP1, RELA, MAGED2, IRS4, NGFR, UHRF2, ENAH, RPS25, SMARCA5, SMAD1, RBCK1, TP53BP2, EIF3F, ETV1, DNAJB1, UBR5, ZNF300, DNAJA1, HNRNPK, DDX3X, DHCR24, TADA2A, SIVA1, UBE2I, VRK2, CDK4, BCR, KAT7, UBQLN2, MRPS28, RAVER1, XPO1, HSPA9, HAUS4, MIF, YAP1, PHF20, TMED9, TADA3, EEA1, TOPBP1, BMI1, ERCC6, CCND1, SNRPD3, ZNF24, BRCC3, PLAC8, TAF1C, CDC14A, ZBTB17, TP63, NCOA3, TOP2A, EIF3M, UFD1, HNRNPA0, HTT, CDC42, RPS8, SART1, MOV10, PC, KCTD17, DGKZ, RANBP2, PSD3, STK4, RDH13, TFRC, SNRPN, PIAS1, NMT1, ING1, BLM, OBSL1, CXCL8, UIMC1, POLRMT, EIF2S3, CLTA, SAT1, PDLIM7, CDC34, NFATC1, KPNB1, TOP2B, SRC, PPP2R1A, NINL, RPS3A, RPL7, ATM, MAD2L1BP, SNAI1, SUPT6H, RPS17, PCDHA4, LAPTM5, EEF1A1, SPRING1, ADAM28, TFCP2, FOXG1, NOTCH4, RPL17, CKAP4, HDAC2, MAPKAPK5, COA1, MYO1C, RAB4A, TOR1AIP2, VAT1, NABP1, BACH1, PELP1, RNF40, MCCC2, CABLES1, RABL6, PSMC3, SIN3B, DLST, USP10, EIF4E2, ETHE1, ASF1A, ZNF679, ERBB4, NAT10, ELL3, CLTC, CARM1, RPL19, FCAMR, DDX5, LARP7, FBL, LY6G5B, NPAS3, BAX, GAPDHS, TRAF6, TUBA8, SMYD3, PIAS4, WDR5, HINT3, MAGEA2, NDN, MYL6B, APTX, GSTM4, GFPT2, HIF1AN, LGI4, ERCC2, CILK1, VIM, MRE11, CFLAR, ANXA2, MT1G, FTH1, MAPK1, PPIB, SUPT7L, APPL1, G3BP1, AGBL2, ING2, DHX9, PSMB3, RPS18, YY1, VHL, RNF34, APBB2, KLHL40, RPS4X, UBE2D3, ZWINT, CDKN1C, HABP4, NABP2, CRYAB, RNF20, SPICE1, UBE2N, SNAI2, MAPK8, ARMCX5, MTOR, LYN, NOC2L, SUB1, NPRL3, MAP3K1, DAXX, HAUS1, CDK5, RPS10, TFIP11, HINFP, RAD23A, USP9X, ATP5F1A, CEP55, COPS4, PCBP1, USP7, RETNLB, RPUSD4, TFPI2, RAD51, STING1, TRIM71, SLC7A2, THAP1, MCL1, MDH1, SLC25A5, ARIH2, SIRT1, SKP1, RPS13, RPLP1, HR, MPHOSPH6, RBBP7, ATF3, PLK1, RPL10L, TRRAP, ANKRD2, PBK, MRPS18B, USP42, TAF1A, TRMT10C, SERPINH1, ZNF420, ZNF839, ITCH, AKT1, TEAD2, CEP135, EIF3I, UBR4, TFAP2B, RYK, SMAD2, RECQL5, CDC14B, MET, ACTB, TRIM45, HERC5, USP28, TP73, PPP2CA, MAFK, FKBP4, RBBP5, GPATCH8, TFDP1, L3MBTL1, GTF3C3, ELL, S100A4, NDRG4, CCT8, MINDY4, TRIAP1, KAT2B, RPS27, MTA1, UBE2Q1, TFAP4, MAML1, MAP2K5, BTRC, MAPK7, CCT7, IGF2BP3, SBF2, DOT1L, SAFB, PADI4, ZFYVE16, EXOSC8, CXXC1, BRD4, TWIST1, ZMIZ1, DNMT3L, HYPK, G3BP2, SMG5, ZBTB7A, VRK3, SOX4, CSNK1E, HSPA6, UBE3A, SPESP1, ERN1, CASP3, NPM1, SSX2IP, MED17, RAE1, MZT2B, ZBTB8A, TRIM24, PRKAA1, MRPS5, RBBP4, DAPK1, USO1, GMPS, ARID1A, TAF6, BARD1, EWSR1, ERH, ERCC8, IFI16, ERBB2, TXNIP, PTX3, PHYH, TRIM67, HUWE1, RPS16, ACVR1C, HECW1, EIF2S2, S100B, NLK, HECTD3, PPP4C, MAGEB2, CDK2, MRPL38, HSPA8, RPL18A, DVL2, ZHX1, DDX50, USP21, BRCA2, PCNA, MRPS27, OLIG2, SLC2A12, CABLES2, PLAGL1, MDM4, MFSD12, ETS2, RPS9, ARID3A, ING4, THRAP3, CYLD, LATS2, EFEMP2, NT5C3A, PRMT3, RNASEL, SCO2, PPID, BANP, GPR156, HSP90AB1, RPS6, ITPK1, RPL5, AHNAK, FOXN1, PSME3, RPL11, DCTN2, PTGES3, HNRNPL, PKIA, RPLP0, BTBD2, NR4A1, USP39, WAC, POLD3, PRRC2A, RPS15, CHEK2, PTGS2, RPS2, RPL6, NR3C1, ZNF398, WDR33, MRPS23, EGFR, IFT38, RFFL, DCAF1, FBXW11, CCDC106, PRAM1, IMP3, HNRNPA2B1, RB1, IQGAP1, PDHA1, HMGA2, TSPY1, AGO1, MTHFSD, AKAP12, BHLHE40, NFYA, UBC, RPS6KA1, FOXQ1, GNL3, RNF128, KLF5, BCL2L12, TCEAL4, PSMD4, FKBP3, SYNCRIP, UBE2A, GSN, MOGS, CDK8, RPL24, BECN1, TTC28, OTUB1, UBD, SFN, ARAF, HSF1, PADI1, YWHAB, HRAS, ARPP21, ZBTB2, RCHY1, RPL21, HSPA5, MAGEA1, PIN1, TSC22D1, TAB1, SMARCC1, TDG, SMARCD1, TXN, TRIM39, KPNA4, E2F1, TIGAR, MSH2, TUBA1C, FOXK1, ZDHHC18, USP15, VCP, IKBKB, CHUK, MRPL24, MAPK14, RRM2, AURKB, STXBP4, PDIA5, SCAMP1, RBM3, MORN2, SYVN1, MDC1, HDAC5, HSPB1, ATXN3, TOP1MT, EIF3H, HIPK3, UTP14A, ZDHHC23, KDM6A, TOM1L1, UHRF1, RPL26, HSPA1A, RPS27A, FHIT, RFC4, MRPS22, HSPA1B, DMTF1, CCDC8, TP53RK, MDM2, GK2, MUL1, TBP, USP29, GAPDH, HOMER3, UBE2D1, ASH2L, TAF1, TP53INP1, DBN1, FBXO4, EHMT1, TRIM8, RRM2B, CCL18, PSMD6, USP24, SF3B1, NQO1, RAB7A, EP300, PRPF6, BAG5, ARHGEF17, SENP1, NCOA2, YY2, RBX1, MRPS14, TBC1D4, CALD1, SNRPA1, RRP1B, TUBB4B, SF3B2, SIN3A, GTF2H1, ZMIZ2, EIF3B, RNF39, CREBZF, NOP53, FBXO42, MYBPC1, PRDM2, MYLK, SPSB1, CCT5, LMNA, CCNA2, GPSM3, HNRNPF, MAP1LC3B, TUBGCP2, RANBP9, TFAP2A, LSM14A, TAF1B, LYZ, SERBP1, MAPK9, PPARG, XPC, CCT2, PELI2, CREBBP, RPS6KA2, PPP1R13B, RIPK4, SMAD7, RPL18, RFC3, LRRK2, CDK7, DCAF7, GADD45A, CETP, CEP120, CSNK2A2, STK11, NIN, CUL4A, NELFCD, PPP1R12A, MED8, THAP12, MYO6, DTL, USP1, SMARCA4, CREB1, CSNK1A1L, FOXK2, TNFAIP3, TBC1D24, LRPPRC, CSNK2A1, TRIM28, HADHA, XAF1, REV1, KIF2A, AGT, DNAJB6, TPM4, PLK3, MRPS25, KMT5A, RPS24, PPP2R5C, ANXA3, IRF7, MRPS2, HSP90AA1, PPA1, STX2, RUNX2, ABRAXAS2, FZR1, GIGYF2, CCAR1, STUB1, SLAMF1, CEP152, HELLS, FBXW8, CPA5, TAF5L, PIWIL1, NAP1L1, TADA1, FBXO22, TUBB2A, NUAK1, PRKD1, EGLN3, GPS2, NMT2, RPS7, EHMT2, ALYREF, RNF38, RPGRIP1L, MCCC1, TRIM25, USP49, TP53BP1, USP11, WRN, RFWD3, TCF4, GLS2, ACTA2, NCOA1, TUBA4A, ADH5, AXIN1, RPL8, PAN2, YBX1, RNF2, RB1CC1, EP400, SMYD2, PPFIBP1, DHRS4, S100A8, INSIG1, PHKA2, ZBTB33, UBE2B, GRWD1, CSNK1A1, NEUROG2, BAIAP2L1, KAT2A, CDK6, RMDN1, TUBG1, RPL28, PNP, TXNRD1, HOXA9, GLI1, FOXO3, RPL15, CCNH, CSNK2B, APEX1, AGO2, SERPINB9, RPS6KA3, DKK2, ANXA7, TRIM69, TBPL1, BIRC6, NUB1, SKI, NFKBIA, MAPK6, SETD2, ELAVL1, RPLP2, AIPL1, ARNT, ECT2, CDKN1A, ECD, NUP88, MRPL39, TAF5, TRIM59, H2AX, DNAJA2, RPL14, RPL27, DDX20, RNASE4, YWHAE, TMEM200A, ANK2, CBLB, FBXW7, UCHL1, XRCC1, EPHA3, SEC13, PSMC5, ACSL4, PATZ1, MYH9, CDK1, MNAT1, SAMD7, SUPT3H, RPL23, NUCLEOLIN, FXYD6, DPH1, E4F1, DCLRE1C, RPS26, EBNA1BP2, POLR2A, PAFAH1B3, PRMT5, ATR, HDAC1, UBE2V2, MRPS9, EIF3G, CHEK1, YTHDF1, BDKRB1, HMGB1, RPL4, XRCC6, YBX3, DOCK7, NME4, CUL9, GRIN2B, SETD1A, CORO1C, MYL9, PRKAB2, MAPK3, LAMA4, PPARGC1A, RBBP6, HNRNPD, TTK, MYOT, CELA2B, PRRC2C, SRPK1, KIT, MFAP4, BAK1, PDCD5, DACH1, UBE4B, VDR, DNAJC7, PARK7, DDX1, FGFR4, SACS, TGM2, TSNAX, ERCC3, SQSTM1, TNK2, FOXJ3, TSC22D3, PARP1, UBE2M, PPM1D, ING5, SET, GNL3L, RPS19, BRCA1, TUBB, LACTB, HNRNPA1, FBXO21, CYP20A1, ACTBL2, EIF5B, ANG, TFAP2C, HDAC9, BCCIP, CUL7, MAPK8IP3, KMT2E, MIA2, REL, TRIM32, CRTC2, SMAD3, MUC1, TOPORS, HSPA4, ZNHIT1, COX17, MYO18A, WDR82, MED21, PURG, HIF1A, STT3B, OTUD1, CAVIN2, PKM, PPP1R13L, NEURL4, GNB2, POLA1, CAPZB, PDCD6, GPX2, PRKN, MCM8, EPHA2, TEP1, CAD, MSL2, PCCA, BCL6, SMARCD2, CSNK1D, HERC2, JDP2, FLNA, JMJD8, FOXA3, PSMD10, BCL2, CPNE7, TRIM65, CCT4, RYBP, NEIL3, PSMD11, ZMYND11, TCP1, PES1, FBXL15, UBE2L3, HNRNPH1, HIPK1, RPA1

Column: cells-10-00025-s001.xlsx-p53_inter-Official_Symbol_Interactor_A
Caption: Click here for additional data file
Genes (634): XRCC1, KPNA4, ZBTB33, STING1, XPO1, SRC, HEY1, RBCK1, AXIN1, SETD2, USP15, BIRC3, PADI4, CHD3, ECT2, CDK5, HSPB1, TP63, GNL3L, TEP1, SMG7, UBE2B, TP53BP1, TRIM67, UBE2A, ANXA7, S100A8, PIN1, HABP4, LRRK2, SIN3A, BRCA2, NUB1, ELAVL1, PTGS2, ETHE1, NUCLEOLIN, FOXK1, CREBBP, HIF1A, NIN, UBE2D1, RYBP, RFFL, FOXA3, MAPK14, BCL2L1, FBXW11, RNF128, ETS1, CBLC, RNF39, BECN1, PTEN, RNF43, GADD45A, CRYAB, RPGRIP1L, UHRF2, PATZ1, STAMBP, RUNX2, EGFR, CDKN1A, ZNF24, S100A4, TOP1, HNRNPK, C10orf90, AIMP2, TWIST1, USP10, SNAI1, ZBTB2, TRIM27, REL, ERCC8, SMAD2, TBPL1, PCNA, CSNK2B, MVP, ABCE1, FOXG1, PSMC3, FOXJ3, PSME3, HNF4A, SOCS1, CDC42, HDAC5, RPL26, ZBTB16, RRM2B, EHMT1, RAB4A, MAP3K1, SRPK1, CYLD, EAF2, ZNF668, SNRPN, APPL1, TBP, MAP1LC3B, H2AC4, MDM4, PLAGL1, PHF1, MUC1, MUL1, DDX20, ATR, UFD1, MAP2K5, TRIM71, HSF1, YY1, ZDHHC23, ZMYND11, DHFR, GPS2, NLK, WDR33, H2AX, TP53INP1, RORC, CEBPZ, DMTF1, PDLIM7, SMARCD1, HMGB1, LAMA4, VDR, DHCR24, BARD1, HIF1AN, KAT5, ZBTB49, USP11, KDM4D, KDM1A, PDHA1, PTTG1IP, HDAC2, RBX1, TFAP2A, CDKN2C, CCL18, MAPK3, DGKZ, MPHOSPH6, PLCG2, ZDHHC18, NR0B2, KAT2B, DNMT1, BAX, BCR, HEXIM1, RBPJ, TRRAP, PLEKHA4, L3MBTL1, SRSF1, FCAMR, VRK2, HOMER3, TXN, GLI1, SIRT1, COPS5, NUMB, CFLAR, CELA2B, RPS27A, EIF2AK2, HIPK1, TSC22D1, PELI1, TPT1, G3BP2, ETS2, EP300, RELA, MTA1, ZC3H7A, ABRAXAS2, GRWD1, PIAS2, PPP2CA, PDCD5, ZNF148, GPR156, MAPK9, TP53RK, SETD1A, BAG5, BAIAP2L1, BHLHE40, SKI, RRM2, SMN1, CDC34, CEP152, TRIM24, KLF5, CUL4B, TRAIP, LRPAP1, GSK3B, HERC5, CASP8, NAP1L1, RNF2, MAPKAPK5, FZR1, PTK2, MAML1, TFAP4, RABL6, G3BP1, OBSL1, ATRX, SMAD7, HRAS, UBR5, DNMT3L, NUAK1, RNF38, SFN, TSC22D3, ING4, SP3, CDK2, TGM2, BANP, UCHL1, TOPBP1, MAPK1, TFDP1, TSPY1, ZNF398, GPS1, CRBN, COX17, PPP1R13B, MSH2, RING1, MIF, ZBTB7A, BTRC, BLM, CEP120, EGR1, CSNK2A2, PARP1, ZBTB8A, ESR1, HSPA1L, MYL6B, ATXN3, NGFR, SP1, LARP7, UBE2D3, SUMO1, THAP12, TP53BP2, PRDM2, CFTR, IKBKB, MTOR, YWHAZ, VRK3, BRD7, RNF20, RCC1, RB1CC1, RPS3, ING5, DNAJB1, NR1I2, CCDC106, UBE3A, FBXO22, CUL4A, USP7, IGF1R, SMARCB1, AGO1, ZMIZ2, USP29, MDC1, TOPORS, FOXB1, E4F1, NABP2, COP1, APTX, VHL, MAGEA2, BAK1, CXXC1, NFATC1, CSNK1D, RPL23, PLK3, CDK7, CLK3, GPX2, UHRF1, HTT, UBE4B, NDN, HMGA1, PHF20, KAT7, BTBD2, STUB1, SAFB2, BRCA1, SIVA1, HERC2, EHMT2, RFWD3, SAFB, NOP53, UBE2M, PAK4, HDAC1, BACH1, THRB, USP21, UBE2N, PSMD11, KDR, PAN2, TAF6, NAT10, RPS26, CCNG1, BRCC3, ATF3, ERCC6, RB1, CUL9, RPS6KA1, SERPINB9, EGLN3, LDB3, ANXA1, RPS6KA2, PAFAH1B3, REV1, CSNK1A1, HSPA4, USP49, SOX4, GNL3, RFC1, OTUD1, MAGED2, SMAD1, SMYD3, BCL2L2, BICD1, DAPK3, PLK1, DLST, FOXQ1, CDK1, RAD23A, RAP1B, ARIH2, RIPK4, SAT1, SNAI2, MED1, MAP9, UBE2Q1, UBD, AHNAK, JDP2, TNFAIP3, UIMC1, BRINP1, MED17, PML, CDK9, DNAJA1, TCF4, MAPK7, PRKAB2, PER2, RNF40, PHB1, DVL2, FOXS1, USP39, RPA1, ELL, TMED9, CHD8, HSPA1A, TRIM39, AR, CREBZF, BMI1, CTBP1, SMARCA4, RANBP2, MNAT1, SMYD2, APEX1, FBXO42, BCCIP, NPM1, CCAR1, TP73, RPL4, APBB2, CILK1, RPL5, FBXW7, RUNX3, KAT6A, TADA3, SSX2IP, BABAM2, BRD4, WT1, ZMIZ1, COPS2, VCP, RCHY1, TP53, ZNF420, DAXX, PPP1R13L, THAP8, SMURF1, RNF34, EIF2S2, RBBP6, PPP1CA, S100A6, TXNRD1, HIPK3, LACTB, MDH1, CDKN2A, MCL1, OTUB1, ERCC3, TRIM59, SETD7, MINDY4, HECTD3, TFCP2, TRIM28, CASP3, PPM1D, CHEK2, HELLS, SQSTM1, HSP90B1, WRN, TDG, CEP135, FOXC1, UTP14A, PPARG, NTHL1, HSP90AA1, TXNIP, GMPS, CCDC8, NINL, DTL, MT1G, YAP1, ING1, FOXO3, SYVN1, CHEK1, PRMT3, SULT1E1, MKRN1, EPHA3, ARAF, HR, ACTL6A, ERBB4, LYN, KMT5A, TFIP11, CUL7, ABL1, PIAS1, TRAF6, MSL2, HUWE1, HIPK2, MAPK6, YBX1, PARK7, ANTKMT, PHC3, DACH1, NMT2, SET, MRE11, ERH, NR3C1, CCNH, ITCH, PRKN, SPICE1, SENP3, FAM111A, BCL2L12, MAD2L1BP, TAF1, STX5, RPS6KA3, UBE2K, PCDHA4, BIRC6, HECW1, RPS7, XAF1, NQO1, HSPA9, BDKRB1, ANXA3, IFI16, RNF125, UBE2L3, SIRT7, ATM, TTK, BCL2, TAF9, SERPINH1, PRKD1, S100B, TRIM45, CRK, MYO18A, GUCY1A1, ARL3, TSG101, FBXO11, NMT1, RPL11, ZBTB17, HINFP, MDM2, NR4A1, KIT, CEP128, OTUD5, NFKBIA, TK1, PPA1, WWOX, TRIM69, CCNA2, USP42, CCT5, RAD51, UBE2I, PPARGC1A, XRCC6, CSNK2A1, CREB1, FOXK2, PTTG1, ARID3A, LAMTOR5, IFT38, PNP, USP28, LMNA, PSMC5, NDRG4, USP3, NEURL4, ANG, KLF9, FXYD6, CBLB, TRIM32, PPIB, WDR48, MECOM, MAPK8, DAPK1, YWHAB, PBK, FOXN1, AURKA, USP24, KMT2E, PRPF8, KAT8, PSMB3, VRK1, MYC, E2F1, ZCCHC10, TRIM25, PPP1CC, PSMD4, NFYA, PPP2R5C, HDAC9, HYPK, SERBP1, GSTM4, PRKCD, NOC2L, PRKDC, GYS2, HSPA8, OFD1, FOXP1, PKM, RYK, ITPK1, HMGA2, POLA1, AATF

Column: cells-10-00025-s001.xlsx-p53_inter-Official_Symbol_Interactor_B
Caption: Click here for additional data file
Genes (919): NUMB, TSPY1, TUBB2A, CREB1, PIAS4, KPNB1, BANP, GUCY1A1, WDR5, SMAD3, GMPS, EEF2, CPA5, ING1, E4F1, SMAD1, MIF, SUB1, GFM2, PLK3, CSNK2B, DDX3X, CSNK1E, HAUS4, MYBPC1, TPM1, MDM2, ZIC3, KAT8, ATM, TP53INP1, IQGAP1, UBR4, CCT6A, RPL13, MUC2, MRPL39, CYP20A1, EGFR, PTX3, CDC14A, TRIM71, GNB2, GTPBP4, CCT8, RPL8, OTUB1, UBR5, USP9X, CAD, HSPA9, LRPPRC, KDM6A, MAPK3, NEURL4, TAF1, NFKBIA, MYO6, RPL6, MRPS2, TAF5L, RPL4, SAMD7, HSPA5, LYZ, STK4, TADA3, FAU, HSPA1L, PRPF6, PARP1, PPARGC1A, SIN3B, TRMT10C, RPL26L1, ATXN3, CCT4, SMAD2, RNF2, TAF9, GYS2, FUBP1, ACTBL2, TRIM39, CLTC, PER2, RPS17, PKIA, THRAP3, CRYAB, AURKB, TAB1, POLI, TP53BP1, OLIG2, RPS3, TOP1MT, THAP1, DOT1L, HDAC2, CDKN1C, NR3C1, TRMT11, AIMP2, RB1, LGI4, ANG, MAGEB18, MYH9, EEA1, BRCA2, ITCH, SUPT6H, COA1, AXIN1, ALYREF, ANXA1, ING5, RPS19, RPL24, ACKR3, UCHL1, TSC22D3, SRPK1, ZNF302, GRWD1, S100A4, NFYB, PTTG1IP, RPL10L, GTF3C3, HADHA, ACTA2, NCOR1, CAVIN2, BRD7, RNF43, HSPA6, RPL27, TBPL1, TOPORS, TFAP2B, YTHDF1, SPSB1, PPP2R1A, PSME3, PPP1R13L, NR0B2, KDM1A, RAB7A, RPS7, DZIP1, NEUROG2, MRPS9, ZNF398, DKK2, TFPI2, PSMD4, TCP1, RPL12, CDK6, TRIM8, PLAC8, HBB, FTH1, NEIL3, CCDC106, STAM2, RPL7, RRP1B, RCHY1, USO1, PES1, TRIM59, CCT7, MORN2, PTCD3, MUC1, SIVA1, CRTC2, BRCA1, RNF39, FKBP3, PPP3CA, CETP, USP1, RPLP0, SQSTM1, ZNF420, HPCA, ZBTB8A, WRN, STUB1, C10orf90, UHRF2, THRB, DNAJA2, HSPA4, RANBP2, MDM4, ETS2, EIF3F, RPS13, PIAS2, RNF38, TERT, SPESP1, TTLL5, KIF2A, MAML1, RUNX3, ATR, COPS4, APEX1, MCCC1, TGM2, CLTA, UBE2Q1, MYL9, UBE3A, CALD1, SRSF6, TPM3, ADH5, CEP55, VCP, STX2, USP10, AKAP12, PCNA, YBX3, ASPM, GLS2, COP1, GAPDH, NABP1, PRMT1, MAGEB2, RECQL5, TAF1B, SLC9A9, AP2B1, MAPK8IP3, MYLK, ZNF763, LY6G5B, APOH, ZHX1, TPM4, ENAH, PTEN, EPG5, HNRNPF, KLHL40, STAT6, TFAP2A, MFSD12, BRD8, GABRG3, LACTB, RPL10A, SMARCC1, PURG, FBXO22, NGFR, NUP155, DHRS4, CSNK1D, ERBB2, TUBB4B, EIF3G, BAK1, CCT3, CUL9, NME4, ASH2L, HNRNPH1, TUBB, LAP3, NCOA3, MSI2, NAP1L1, GRIN2B, DAXX, SET, SPRING1, SIN3A, ASF1A, PLK1, ZNF148, ZNHIT1, JMJD8, YWHAE, PHKA2, EIF3H, TAF1C, VIM, ATRX, GTF2I, TOR1AIP2, NCOA1, DCAF1, RETNLB, RDH13, DOCK7, SNRPA1, SCYL2, SCO2, RBBP5, PHF1, USP7, PDLIM7, MTHFSD, NOTCH4, PRRC2C, HNRNPD, RPL18A, NPRL3, MFAP4, PTTG1, RPUSD4, SFN, IGF2BP3, NOP53, VRK1, OTUD1, STT3B, RAD51, UBE2I, SP1, SENP1, EIF2S3, DCAF7, PPIB, CCT2, RUNX2, KLRF1, MAPK8, TCF4, MUL1, STXBP4, PPP1R12A, SYK, ZNF839, RNASE4, DDX5, LATS2, TP63, RPL23A, CHMP4B, BCL6, MYC, PCCA, NCOA2, NR4A1, TUBA4A, RPLP2, UBE2B, SMARCB1, NUP88, LMNA, VDR, SMARCA5, BTBD2, BRF1, EP400, CXXC1, CXCL8, RFWD3, PTK2, BBC3, CSNK1A1L, KCTD17, FBXW8, MTA1, RPS16, MED1, SAFB, NUCLEOLIN, DPP6, ABRAXAS2, CDC14B, HR, RPL37A, POLDIP2, IGF2BP1, PACRG, CREBBP, TRIM25, CABLES1, RPS18, CLTB, MYL6B, RBBP4, SUMO1, BARD1, TUBGCP2, DCTN2, AKT1, RFC4, HIPK1, TADA2A, AGO1, CDK8, MED22, VHL, WAC, ING2, TUBG1, RPS14, ESR1, RNF40, RPS9, MAGEA1, FBXO42, POLR2A, TAF6, FGFR4, UBE2V2, DACH1, HMGA2, SUPT3H, FLNA, DDB1, AIFM2, XPC, VASP, SLAMF1, PSMD6, SUPT7L, AGBL2, ERCC6, COPS5, ANXA7, SMYD3, XPO1, MOV10, SEC63, HNRNPA1, EBNA1BP2, MCL1, DAPK1, UBB, HTT, EEF1A1, TUBA8, BAG1, STARD10, WDR82, RPL26, G3BP1, RPS24, UBE2N, RBX1, CDK5, ELL3, PRMT5, CTBP1, MRPL38, RBPJ, TP73, TRIM69, IDH3B, MOGS, HERC2, ERN1, NSD2, FHIT, NELFCD, LAMA4, SF3B2, AGO2, BCR, CDK1, ERCC8, ZNF679, INSIG1, DECR1, RPL5, PIN1, ANXA2, DAB2IP, HEXIM1, TRIM45, ARID1A, IMP3, WT1, CCNG1, E2F1, CKAP4, EIF3E, RPL3, GSN, HUWE1, UBD, NABP2, ZNF668, FKBP4, TFIP11, RPL23, SYNCRIP, MRPS25, TAF5, RPS2, RPS27, CABLES2, TFRC, PELI1, YY2, ZWINT, MED8, HAUS1, ABR, CCND1, RPA2, MTA2, HIF1A, EIF3M, CDKN2B, TUBA1A, HOXA9, SYVN1, RBM3, CYLD, KMT2A, PHB1, BAIAP2L1, PATZ1, TRIM28, NF2, H2AX, GNL3L, DBN1, TBP, RNASEL, SEC13, RPS25, HMGA1, MAP3K1, ZBTB33, WWOX, EPHA2, ADAM28, SNRPD3, ACSL4, MEN1, ZFYVE16, PPID, G3BP2, CCNH, GAPDHS, MINDY4, RPL15, SBF2, ATP5F1A, RELA, CCT5, EFEMP2, PIAS1, TADA1, FBXO4, EP300, EIF2S2, CAPZB, DVL2, TOP2A, SMARCD2, EIF5B, TCEAL1, USH2A, RMDN1, MZT2B, PRRC2A, TRAPPC11, LIMA1, MRPS27, RCN2, VAT1, PC, PBK, TRIAP1, AIPL1, ARPP21, AAGAB, PRKDC, NT5C3A, ESS2, ETHE1, SLC7A2, NDN, SSB, RBM39, RNF125, HSPA1B, HSPA1A, USP49, SNW1, NUB1, TDG, DHX9, KAT2A, SETD7, ELL, ZBTB16, SMARCA4, BCCIP, TSG101, TFDP1, EIF2AK2, ERCC3, RING1, SMG5, MAGED2, RPL18, MSH2, PSMC5, UBE2A, LYN, NLK, SIRT1, HMGB1, OTUD5, RPL17, S100B, TRIM67, MAPK1, MET, HSPA2, HNRNPA2B1, PPP3R1, MKRN1, SNAI1, HSP90AA1, CSNK2A1, TNK2, TTC28, ZNF619, SACS, ZNF300, FOXO3, GFPT2, TWIST1, LSM14A, ETV1, RAVER1, TOM1L1, PHKB, MDH1, PADI1, TCEAL4, DNAJB1, FBXO21, LRRK2, MRPS28, TEAD2, MSH6, PDCD5, RPL30, ACACA, ACVR1C, GK2, CREBZF, IRX1, RPS26, BMP1, RPS3A, TBC1D24, PML, UBE2K, IRS4, SMN1, ARNT, H2BC3, DMTF1, SLC2A12, LAPTM5, XAF1, TIMM50, PPFIBP1, HELLS, BAG2, MYOT, IL1A, HSP90AB1, CFLAR, MRPL24, POLRMT, FBXW7, SF3B1, MYO1C, DGKZ, CDKN1A, ACTB, HYAL4, RPL19, PADI4, RPL31, PHF20, NPAS3, HSPB1, ZBTB17, PTGES3, TIGAR, SETD1A, DDX20, SCAMP1, EWSR1, GTF2H1, CDK7, LAMTOR5, SMYD2, MIA2, UIMC1, RABL6, UHRF1, EIF3I, TRIM32, PCMT1, TRRAP, TXNIP, NFYA, ITPKC, MRPS5, UBE4B, CDKN2A, PRKAA1, ANKRD2, DNAJC7, MAPK10, BAG5, RBBP7, CUL4B, DDX50, CENPA, RPS8, PABPC1, DDX1, FBXL15, PDGFRA, ARHGEF17, RNF128, IRF7, DNMT1, DCLRE1C, HSP90B1, GIGYF2, YBX1, EXOSC4, GTF2H4, MRPS18B, HNRNPM, SEC24D, CUL7, DNAJA1, PPP4C, HNRNPL, CCDC8, RNF20, EGR1, YY1, MNAT1, BCL2, CARM1, PSMD10, SNX12, HNRNPU, KDM4D, TOP1, PCCB, CAPN1, UTP14A, WDR77, RPL21, OBSL1, CHUK, CHEK1, SOX4, ING4, RPRD1A, TUBA1C, PPP2R5C, SKP1, MAPK14, RPL11, FBL, HABP4, SART1, RBCK1, PELP1, ACTL6A, RAE1, SLC25A5, CAPG, UBC, RPS10, RPL28, ARMCX5, ETS1, EIF4E2, DNAJB6, GPATCH8, PDCD6, STK11, RPS4X, BACH1, RANBP9, KAT7, NPM1, IFI16, GTF3C4, PCBP1, PHYH, HECW2, ATF3, TAF10, EIF3B, CDK9, MAPK9, PLAGL1, PIWIL1, FBXO11, ARL3, UBQLN2, HNRNPK, MAGEA2, RFC3, TP53BP2, BIRC6, SOCS1, KLF5, AURKA, HDAC1, PKM, HINT3, RPS15, EXOSC7, USP3, POLR1D, SEC31A, CORO1C, TBC1D4, PTGS2, MRPS22, PRAM1, CASP3, MCM8, TRIM65, MYBBP1A, ZBTB49, KAT2B, RPL7A, ANK2, PSD3, LDB3, UMPS, CPNE7, MED21, GNL3, PHKG2, GSK3B, TSC22D1, EGLN3, SETD2, XRCC6, TNFAIP3, RPL14, TOP2B, TOPBP1, PPP1R13B, HECTD1, RPS6, NOC2L, RPLP1, AATF, HIPK2, BAX, BTRC, HNRNPA0, ECD, TAF1A, HADHB, ARIH2, CSNK1A1, MRPS14, PARK7, SMG7, MRPL41, TRIM24, KAT5, MSL2, EIF3L, EXOSC8, CDK4, PELI2, MAP2K3, DPH1, HSPA8, MAFK, MAPK7, TMEM200A, TFAP2C, MRPS23, ERCC2, TP53, BCL2L1, TSNAX, MCCC2, NAT10, USP15, CASP8, CRBN, TP53RK, POLD3, RPA1, GPSM3, BLM, PDIA5, NQO1, AGT

Column: cells-10-00025-s001.xlsx-p63_inter-Interactor_name
Caption: Click here for additional data file
Genes (280): RBL2, MYH9, AGBL2, MRPL44, TMEM242, TMEM200C, PINX1, MYL9, RIC8A, RNF38, KLF8, ITIH4, PELI1, TDG, TRNAU1AP, EP300, MDM4, HNRNPK, PITX1, MMP15, C5orf22, TM2D2, RALGAPB, AGO2, SEC24C, CMTM3, HPX, AURKC, MCRS1, CALML4, NFKB1, PRSS56, NCSTN, UPK1A, SMAD4, OBP2B, PSPH, CEBPB, ZBTB4, FOXK2, PEX16, STXBP4, ST3GAL6, PSMD14, ARHGEF12, PFN1, MNT, HSP90AB1, BTRC, FBXW7, MDM2, CAPRIN1, SIX4, WWOX, RELA, EVA1A, CEP83, EIF4G3, TMEM128, JPH1, FUS, TGFBR1, OGFOD2, CDT1, IGF2BP1, GCGR, PLS3, SEC62, C16orf90, PRDX1, CHEK2, PPP4C, ENTPD6, TP63, RPH3A, NONO, EEF1A1, KAT2B, PLEK2, GFER, PPFIA1, BAG6, UBE2D3, SACS, RPL24, IKBKB, MAGEF1, S1PR5, STK11, FLCN, CARM1, ILK, ANAPC2, HNRNPL, RPL13A, PSMD2, SFN, IRF2BP2, SETD1B, SAFB, PELI2, ITCH, TSC1, A2M, PPP2R2C, RNF144B, ZNF676, DAXX, OR6M1, CYLC2, ODAPH, KPNA4, TRIM26, CDC20, SSR4, PIN1, HNRNPD, VCP, ASPM, DAB2IP, PET117, KRT5, SOX2, RHOA, ARMH3, CCNC, RCHY1, SLITRK6, DPH1, APH1A, CPSF6, UBASH3A, TRMT11, D2HGDH, SNRPA, COMMD7, TARDBP, CDKN1A, HNRNPAB, FAM50A, TBX20, HIPK2, GOLGA4, CENPE, MTHFSD, ESPL1, METTL2B, NES, GNA12, N4BP2, VCL, SLC35A3, MAP1A, EMC6, IK, PTPN23, SIRT1, UPF2, MYL11, ILF2, ARHGAP35, CCNL1, TEAD1, TCF4, TSPYL5, IRX3, ILDR1, MRPS12, PAWR, CSNK2A1, FOXK1, ETV4, DHX9, WWP1, KCTD5, BRD8, NFYA, DDX59, CCT8, ADH5, C18orf54, COPS6, HSF4, UBE2I, HP, KRT6C, ATP5PO, RPL12, CSNK2B, KLF5, PEX14, MMGT1, ATP5F1A, PTX3, HEMK2, SETDB1, GATAD1, PSENEN, SYNCRIP, EMX1, HNRNPA3, UQCRC1, SCAF4, PPP4R4, PMPCA, PAF1, NACC2, TSGA10IP, ZNF607, UACA, RPRD1B, IGDCC4, PLEKHM1, RALGPS1, HSPA5, SUMO1, CHUK, TP53, NHLRC2, RACK1, PML, TP73, HNRNPCL1, COA5, FERMT2, EHHADH, RPSA, ORM1, RPLP0, C1QTNF7, ASB17, C14orf39, CAD, CDKN2A, CRBN, SLC25A45, SMARCD2, HIF1A, SH3KBP1, DNAJB6, NPRL3, TGFBR2, CFAP20, SEMA3C, DDX23, RPL3, WWTR1, AIRIM, DPH6, CSK, NIPSNAP3A, HNRNPR, TMEM87B, HOPX, POLR2C, TUBA1C, ZFAND6, H1-3, FAS, SPDEF, MRPL38, UBE4B, NFIL3, TRAPPC11, YAP1, YEATS2, PIWIL1, RNPS1, BRCA1, USHBP1, USP35, NDST1, DRC4, ATF3, AGO1, ARMC7, FLNC, CSNK2A2, HDAC2, CDC16

Column: cells-10-00025-s001.xlsx-p63_inter-Official_Symbol_Interactor_A
Caption: Click here for additional data file
Genes (57): COPS6, CDC20, RNF144B, CDKN1A, FUS, EMX1, WWP1, YAP1, EP300, BAG6, RBL2, RACK1, DAXX, HNRNPK, PITX1, GCGR, CHUK, TP73, SUMO1, NIPSNAP3A, SLC35A3, SFN, BTRC, UBE4B, RCHY1, TDG, ATF3, MDM4, ORM1, SYNCRIP, TP63, KAT2B, HP, STXBP4, CSNK2A1, TP53, PSMD14, CDKN2A, CSNK2A2, HNRNPAB, WWOX, MDM2, RELA, CCNC, CEP83, HPX, ITCH, PML, TCF4, ITIH4, PINX1, HNRNPD, SOX2, BRCA1, UBE2I, CSNK2B, IKBKB

Column: cells-10-00025-s001.xlsx-p63_inter-Official_Symbol_Interactor_B
Caption: Click here for additional data file
Genes (250): SAFB, EIF4G3, SYNCRIP, S1PR5, DPH1, RPH3A, CALML4, HDAC2, MMGT1, ILDR1, ZBTB4, HNRNPK, RCHY1, CENPE, CCT8, MTHFSD, METTL2B, CHUK, HSPA5, YAP1, PELI2, EP300, SLITRK6, SIX4, C14orf39, USHBP1, CDC20, C16orf90, BTRC, IGDCC4, RPL13A, PFN1, PPP2R2C, UBASH3A, HNRNPA3, HEMK2, MRPL44, CAD, DNAJB6, IRX3, RACK1, TBX20, AGO2, RPL24, TEAD1, PAWR, TDG, ESPL1, A2M, RNPS1, ARHGEF12, HSF4, DRC4, MDM2, MYL9, RNF38, ILK, TRIM26, DAB2IP, AIRIM, ARMH3, SFN, MAGEF1, CYLC2, MYL11, ANAPC2, KRT5, RPLP0, APH1A, TP53, D2HGDH, EHHADH, HNRNPCL1, IRF2BP2, MDM4, RELA, TMEM200C, HNRNPR, NFYA, PTX3, FAM50A, ADH5, TM2D2, OBP2B, TARDBP, TP63, NPRL3, MNT, DDX59, EEF1A1, PIN1, CPSF6, PIWIL1, TRMT11, RALGPS1, YEATS2, BRD8, HNRNPL, FOXK2, GOLGA4, KCTD5, NFKB1, SNRPA, SCAF4, PEX14, PSMD2, CCNL1, SEC62, NHLRC2, ODAPH, PRSS56, ITCH, FERMT2, JPH1, STK11, SMARCD2, GFER, FUS, FBXW7, NES, UBE2I, NFIL3, RPL3, ATF3, TRNAU1AP, RHOA, ST3GAL6, ATP5PO, UPF2, IKBKB, FLCN, FLNC, ATP5F1A, TRAPPC11, TSGA10IP, AGBL2, PPP4C, DDX23, TSC1, SH3KBP1, COMMD7, GATAD1, HNRNPAB, CMTM3, ILF2, AGO1, SACS, PLEKHM1, ARMC7, NONO, SETD1B, KRT6C, PSENEN, VCL, CFAP20, EMC6, DPH6, MRPL38, TUBA1C, WWOX, TMEM242, CSK, PPP4R4, DHX9, CAPRIN1, HIPK2, UACA, HOPX, NCSTN, SETDB1, IGF2BP1, COA5, KLF8, DAXX, TP73, OGFOD2, TSPYL5, C5orf22, UBE4B, PEX16, SEMA3C, TGFBR2, UPK1A, RIC8A, ENTPD6, PLEK2, PPFIA1, HIF1A, ARHGAP35, PAF1, C18orf54, TMEM128, HSP90AB1, CHEK2, VCP, ETV4, FAS, PTPN23, CDT1, PRDX1, ZNF676, PMPCA, NDST1, RPL12, PET117, UQCRC1, RALGAPB, IK, GNA12, PELI1, CEBPB, NACC2, N4BP2, SIRT1, SMAD4, RPRD1B, PLS3, RPSA, FOXK1, SLC25A45, MCRS1, KPNA4, EVA1A, MMP15, CARM1, SPDEF, USP35, H1-3, AURKC, ZNF607, UBE2D3, ASB17, KLF5, OR6M1, SEC24C, ASPM, CDC16, MRPS12, CRBN, ZFAND6, PSPH, WWTR1, BRCA1, SSR4, C1QTNF7, MAP1A, MYH9, POLR2C, TGFBR1, TMEM87B
